Paper: PMC11618085
Source: Rummagene, which extracts columns of genes from supplementary tables. Genes are given as human symbols even where the study used another organism, and not in the table's order.

Column: 41586_2024_8131_MOESM1_ESM.pdf-2-Target
Genes (8): CD8A, CD4, IL17A, PTPRC, CD27, IL7R, IL17F, NFIL3
